Source: Rummagene, which extracts columns of genes from supplementary tables. Genes are given as human symbols even where the study used another organism, and not in the table's order.

Genes (359): AURKA, MME, PDGFRA, PGR, CTRC, DNM1, AKR1B1, HDAC1, FNTB, UGT2B7, CASP3, ADAM17, QPCT, TERT, LIMK2, HIPK2, KLK2, PTP4A3, BCL2, GNB1, PTPN1, FAP, PREP, G6PD, HTR1A, CCND1, ABCC1, ADORA1, CCNT1, AKR1C3, LCK, GNG2, MMP26, ALOX5, PTPRC, ADAM10, CLK2, GAPDH, ABL1, DYRK1B, KCNMA1, QDPR, FGFR1, CDK5, CLK1, CYP19A1, ROCK1, TYMS, ESR1, DRD3, CDK1, TK2, PTPRF, NOX4, MAP3K19, GABRG2, PLAA, HSP90AA1, CCNA1, HTR2B, CYP17A1, CNR1, LRRK2, SYK, PIK3CB, GSK3B, PIK3C2B, BTK, FYN, NR3C1, MMP9, THRA, NTRK1, KDR, CA7, EDNRA, FNTA, ADORA3, CALM1, P2RX3, PDE7A, FABP3, RORC, PIK3CG, HSD17B3, TTR, CDC25C, MCL1, TK1, MMP12, BMX, PLA2G1B, CHRM2, CA13, KCNA3, SLC6A4, HSD11B2, EPHB3, SREBF2, DAPK2, PGAM1, NR1H3, GABRB2, MMP8, EPHB4, THRB, PIK3C2A, MMP16, ALPL, TARS1, PGD, EPHA5, EPAS1, PIK3C2G, LNPEP, LIMK1, NOS2, NPC1L1, SMARCA2, ACVRL1, TUBB3, FLT3, KIF11, POLB, FDFT1, PPARD, BACE1, CA2, CAPN1, CDC25B, IMPDH2, PTAFR, EIF2AK2, TXK, PI4KB, CDK4, CYP51A1, FASN, AKR1B10, DNMT3B, ADRA1A, FAAH, PAK4, SLC6A2, GSTA1, PHLPP2, EPHA4, EPHA3, MMP7, SRC, CDC25A, RRM1, CSNK2A1, CES1, CTSV, MTNR1A, SMAD3, SLC37A4, SGK1, HMGCR, ANPEP, KCND3, PYGL, ESRRA, KCNK2, MAOA, GRM5, TAS2R31, RET, ERN1, NAT1, PTK6, PRKACA, CA14, CCNE2, CSK, TACR2, EPHB2, PDK1, EPHA2, CHUK, PIP4K2C, ABCC2, PLK1, CDK7, BAD, NR1I3, GCGR, MPO, FGB, HK2, RPS6KA5, ALK, CYP1B1, NLRP3, F2, DHCR7, SOAT2, PRKCQ, AR, PIK3R1, NSD2, EPHA6, HDAC2, CXCR1, PIK3CD, HCK, HIF1A, HIPK3, PTGS2, RIOK2, EIF4A1, EIF2AK3, ACACB, ABCG2, GLRA1, HK1, MMP3, CHRNB2, MAP2K6, IGF1R, LYN, PTPN6, CHEK1, TCF4, PTGER1, AKR1C2, MMP13, DAPK1, SLC5A2, HDAC7, CCNE1, ESRRB, PDE5A, BCHE, MMP14, EEF2K, PLA2G7, MMP15, PLCG1, PIM1, INSR, HSD17B2, SLC47A2, PTPN13, MAP2K1, ACE, CXCR2, TYRO3, TYK2, PTGER2, RORA, HTR7, PTPN2, PIM2, MPG, CSNK2A2, ABCB1, GSR, CLK3, DYRK2, HDAC8, MMP2, FABP5, PIK3CA, PRKCD, HDAC5, EGFR, VDR, SIRT5, CDK5R1, AKR1C1, ODC1, SOAT1, SIGMAR1, HIPK1, PRKDC, PNP, P2RY4, JAK1, ADORA2B, MET, CA4, EPHA1, SHBG, CHRNA4, HSP90AB1, SQLE, CCNA2, ADORA2A, MYLK, TYR, SERPINA6, BLK, RAF1, AKT1, SIRT1, PPARG, PTGIR, POLK, GUSB, BRAF, ADAMTS4, IRAK4, FCER2, WEE1, PPARA, CNR2, SLC5A1, OPRD1, FLT1, CDC42BPA, ASF1A, MTNR1B, CYP2C19, GRM4, DAO, JAK3, HDAC4, BCL2L1, CISD1, EDNRB, CBR1, TMIGD3, JAK2, NFKB1, PTGES, DAPK3, MAP3K7, FGR, TUBB1, ACHE, ESR2, HDAC6, MMP1, NR1H2, MTOR, CA3, CDK2, FABP1, HSD11B1, PRKCA, FFAR1, COQ8B, YES1, PRTN3, ALPG, FTO, KDM1A, FABP4, GABRA1, TOP1, CES2, MKNK2, ELANE, MAPK8, SLC29A1, FKBP1A, DUSP3
Column: DataSheet3.xls-Gynochthodes_officinalis_20-Unnamed_5
Caption: Click here for additional data file

Genes (302): CHRM1, UGT2B7, DRD4, MAPT, SHBG, SLC6A9, RNPEP, NR1I3, MME, REN, TNKS2, SQLE, IL2, CDK5, CA4, NCOR2, MMP12, TTR, ESR2, CDK1, ESRRA, KDR, ABCC1, CCNB2, AKR1C1, NUAK1, SLC22A2, ALOX5, ADH1A, SLC6A4, JAK2, CHRNA3, AKR1C2, RORA, PREP, UTS2R, GBA1, MPO, AHR, DNM1, HSD11B1, GRM5, PGC, SERPINA6, PTGS1, SRC, APEX1, PAOX, PDE11A, FUCA1, GLRA1, ABCB1, DPP8, GRK6, GRM8, BCHE, APP, PYGL, PTK2, ACP1, HDAC3, MAPK9, CHRNA2, PDE10A, CXCR1, ITGB3, AKR1A1, SYK, NR1I2, CTSK, CHRM4, AKT1, CA3, GLO1, TYK2, MMP7, IMPDH1, CA13, EGFR, NOS2, TACR1, FABP4, GBA2, UGCG, SRD5A1, GRM3, CSNK2A1, CHRNA6, JAK1, HTR1B, HDAC2, PPARD, MMP13, CDK2, CHRNB2, EPHX2, TOP2A, PLA2G2C, CYP19A1, NR3C2, TRPA1, PLA2G10, PIK3R1, DRD3, CES2, FABP5, PTPRF, RORC, PLA2G5, TRPV1, GSK3B, FABP1, ACE, PTPRS, HSD17B3, ESR1, SLC6A2, AMY1A, GPR35, AKR1B1, ROCK1, PTPN2, PARP1, FNTA, TOP1, PRMT3, FAAH, CD38, TERT, DRD2, DNPEP, CA6, CTSL, FLT3, PPARA, SCD, EPHX1, PLA2G1B, CA7, HSD17B1, MMP2, HMGCR, CCR5, PGR, CYP51A1, JAK3, ADRA1A, SLC29A1, HTR1D, SOAT1, PTGER2, INSR, HDAC11, ADORA3, BACE1, CAMK2B, MAPK3, PIM1, NR1H3, BAZ2A, CA9, SRD5A2, CA5A, CA2, CNR1, PTAFR, SREBF2, PTGES, PTGS2, PRKCA, AURKB, NEK2, FABP3, CHRNA5, KDM4E, KCNA5, CYP1B1, CTSC, MPG, MAOA, GRM2, MMP3, ALOX12, DPP9, CA1, CDC25A, ALK, LGALS8, LGALS9, ALOX15, IGF1R, ECE1, DHCR7, CHIA, AKR1C4, HTR3B, ADORA2B, ARG1, HSD11B2, LGALS3, MMP9, SLC22A12, CHRM3, DPP4, PFKFB3, CTSD, POLB, PLK1, CHRNA7, NAAA, PLG, CCNB3, ADORA1, CA12, CHRNB3, HSD3B1, PTGER4, CHRM2, CHRNB4, NPC1L1, HTR3A, G6PD, CCNB1, HRH1, FDFT1, NEK6, AXL, MYLK, VDR, ADH1C, PKN1, ABCG2, XDH, SCN5A, METAP1, AR, HDAC10, CFTR, TNKS, CDK6, NR1H2, ADRB2, MMP1, HTR1A, SOAT2, ITGA2B, CTSB, AKR1B10, ACHE, ROCK2, TBXAS1, PPARG, HSD17B2, CDK5R1, CHRNA4, PTGER1, NR3C1, CYP2D6, BAZ2B, DAPK1, SLC5A1, F2, HSD17B7, CDC25B, ADORA2A, SIGMAR1, AVPR2, PIK3CG, SLC6A3, NOX4, MMP8, LGALS4, CYP2C19, CRHR1, SHH, SLC47A1, SLC5A2, GRM6, FNTB, MCL1, CYP17A1, HRH4, SCARB1, DRD1, CA14, AKR1C3, SLC18A3, DPP7, MET, HTR2C, HDAC8, KCNH2, CHRM5, FFAR1, TYR, HIF1A, PTPN6, PDE5A, PTPN1, LAP3, HTR2B, HDAC6
Column: DataSheet3.xls-Cuscuta_chinensis_Lam_13-Unnamed_4
Caption: Click here for additional data file

Genes (446): OPRD1, MTAP, CCNB2, HTR1F, LIPA, ECE1, PNP, CA1, GSK3A, HTR2A, FUT4, SRD5A2, PDE9A, SYK, IMPDH2, ADRB2, AKR1C1, KIT, DRD2, UGT2B7, GPBAR1, GABRG2, PDE1C, BACE1, IL2, PRMT8, PDE10A, PTGER2, NPY1R, CNR1, NR1H2, FFAR1, PARP2, ALOX5AP, BCHE, KCNA3, RARB, CHRM2, IDO1, PRMT6, GRIN1, CA5B, GRM2, MMP14, ABCC4, ASAH1, LGALS9, NOX4, POLB, ADORA1, SRD5A1, CAMK2B, HMGCR, HSD17B1, CYP2C19, PTGER1, SRC, ADRA1A, MYLK, NLRP3, SLC10A1, MAOB, PIK3CG, KDM4E, ST3GAL3, CSF1R, GRM1, PRKCA, APEX1, HRH3, MMP2, CNR2, PARP1, HCRTR1, AHR, GABRA5, IGFBP1, MMP9, KDM1A, CYP2C9, PTAFR, CDK9, BAZ2B, CHRNB2, ROCK1, HTR2C, CD4, CHRNA6, PPARD, TGM2, KCNK3, CDC25B, CYP27B1, OPRM1, TAS2R31, APH1B, MGAT2, SOAT2, AMY2A, FUT7, SLC22A12, MTNR1B, GABRA1, MTNR1A, TNNC1, RORC, TOP2A, GNRHR, HRH4, CA14, FLT1, TBXA2R, SLC5A2, PLG, DHCR7, ADORA2B, TEK, RXRG, ILK, JAK1, EGFR, SLC6A3, BAZ2A, VCP, DPP8, MME, MAP2K1, PTGS2, ADRA1D, SLC5A1, CDK6, PSENEN, POLA1, GC, CYP51A1, ABCG2, NEK2, SLC6A9, TTR, ACACB, RPS6KB1, PTGES, FLT3, VDR, ACP1, NPY5R, ESRRA, PIM1, CD38, TNKS, NR1H4, HSD17B2, PRKCQ, PDE4D, HSD17B7, OGA, CCNE1, AOC3, ALK, PTPRF, DPP7, NOS3, KDR, AKR1A1, TRPV3, ATP12A, PNMT, IGFBP4, MGMT, IGFBP6, GLO1, PYGL, HTR1D, CACNA2D1, TYR, MAPK14, RARG, KLK2, NR1H3, EPHX2, CA12, AKR1B10, UBA2, HTR2B, GABRB2, GABRA2, FNTB, OPRK1, CCNE2, PRMT1, AKR1C4, ODC1, CYP24A1, G6PD, ADK, HSD17B3, BCL2L1, ABL1, MAP3K5, XDH, GCKR, PRKDC, NPC1L1, HPGDS, ALOX5, NR3C1, HCRTR2, PRKCB, CA3, CHIA, OXTR, SCD, CCR1, HK1, HK2, JAK2, CHRM3, ABCB1, CSNK2A1, PTPN6, PREP, HIF1A, SERPINA6, CASR, ITK, TACR1, GABRA3, NR1I3, GRM5, CA5A, TBXAS1, PKN1, RBP4, NUAK1, FABP1, AKR1C2, ABCB11, HTR6, CA2, MAOA, PLA2G10, MAPK3, CDK5, FUCA1, CYP3A4, GLRA1, P2RX7, SREBF2, LGALS8, GRIN2D, APP, MAPK9, CYP1A2, CES1, MAPT, CALCRL, PTGIR, IGFBP3, FABP4, FOLH1, AKR1C3, KIF11, GABRD, TNNT2, PDE5A, PSEN2, CHRM4, PTK2, LGALS4, METAP2, MDM2, SMO, GRIN2B, PTPRS, AXL, TLR9, KLK1, INSR, SLC29A1, AURKB, TERT, SAE1, DRD3, HSP90B1, APH1A, ADRA2A, NOS2, INCENP, PLA2G5, CYP17A1, IDH1, EPAS1, CCNB3, PDE4A, IGFBP2, DYRK1A, CTSK, PDE11A, SLC6A4, SHH, PGR, F2, KCNH2, HSD11B2, CHRNA3, CYP1B1, CCNB1, FABP3, CES2, CDK2, DRD4, NPY2R, F2R, CYP19A1, PLA2G1B, PDGFRB, KCNQ3, ADORA3, MPO, CHRM5, ALOX15, PIM2, AKT1, FABP5, RORA, ROCK2, SCN9A, NAAA, AVPR2, TOP1, MMP13, PYGM, GSK3B, MAP3K8, MMP12, SLC5A4, CDK5R1, ESRRB, TNNI3, RARA, LGALS3, MIF, CA6, PIM3, HSP90AA1, PTPN1, TGM1, GRIN2C, SI, SQLE, DAPK1, PRKCD, MAG, RXRA, UTS2R, IRAK4, ARG1, FAAH, STS, LIPE, KCNQ2, SOAT1, HSD11B1, CDC25A, C5AR1, CCR3, BCL2, MGAM, NR3C2, PPARG, PLAU, CA4, QPCT, EGLN1, TNKS2, CDC45, PDE6D, FAP, PSEN1, GCK, AR, LSS, NEK6, ESR1, FNTA, ALDH2, F2RL3, CDK1, MET, ST3GAL1, NCSTN, MMP3, ACHE, MPG, AKR1B1, IKBKB, MCL1, CA9, DPP9, PPARA, ADORA2A, SNCA, FDFT1, ALOX12, IGFBP5, CXCR1, CA7, ELANE, PIK3R1, CHRNB3, S1PR3, ADRA2B, LIMK2, AURKA, IGF1R, PFKFB3, GABRB3, SERPINE1, SLC6A2, PDE7A, PRKCH, SHBG, PTGS1, PON1, HPRT1, CA13, CHRM1, CBR1, CDC7, TYMP, ESR2, PTPN11, ADA, PABPC1, MAPK11, HSP90AB1, PLK1, GPR35, PTPN2, ABCC1, CHRNA7, PLD1, PGD, CETP, MDM4, SIGMAR1
Column: DataSheet3.xls-Lycium_barbarum_L_47-Unnamed_5
Caption: Click here for additional data file

Genes (157): NPC1L1, CDK6, SHBG, CA6, CYP2C19, ESRRA, PFKFB3, CDC25A, FDFT1, PRKCA, SLC6A2, TNKS, CA9, BACE1, CYP17A1, AMY1A, MMP2, AXL, G6PD, NR1H3, NR3C1, HSD17B2, CCNB2, SQLE, ALOX5, CA1, NOX4, NR1H2, RBP4, CDC25B, CYP19A1, AKR1C1, CYP51A1, MMP12, GPR35, AKR1C3, AKR1A1, PTPRS, HSD11B1, PPARG, PTK2, PTGER2, MAPT, CDK5R1, TYR, PTGER1, MAOA, TTR, CA14, RORA, PYGL, ABCC1, CA4, ABCB1, CA3, HSD17B1, INSR, ADORA2A, KDR, PPARA, CFTR, CA7, CXCR1, APP, SLC22A12, DRD4, SLC6A4, MET, APEX1, NEK6, F2, PRKCD, EGFR, CES2, ABCG2, PTGS2, CAMK2B, HSD11B2, AKR1B10, SIGMAR1, CCNB3, AKR1B1, DHCR7, NOS2, ESR2, ACHE, TNKS2, PTPN1, CNR2, GLO1, CHRM2, MMP3, PLA2G1B, PPARD, HMGCR, ALOX12, AKT1, CCNB1, GLRA1, PTPN2, ARG1, ALOX15, PKN1, KDM4E, PARP1, GSK3B, CD38, CYP1B1, CA12, PTGES, NEK2, MPG, AR, MYLK, SRC, AHR, ALK, UGT2B7, SYK, VDR, AKR1C2, TERT, MMP13, MMP9, GRK6, AURKB, DAPK1, SERPINA6, IGF1R, PTPN6, XDH, AKR1C4, BCHE, NUAK1, TOP2A, FLT3, CDK2, CA13, CA2, CA5A, RORC, SREBF2, PIK3CG, CSNK2A1, AVPR2, CDK1, POLB, PLK1, PIM1, CDK5, ESR1, PIK3R1, MPO, KCNK2, NR1I3, TOP1, ADORA1
Column: DataSheet3.xls-Morus_alba_L_7-Unnamed_4
Caption: Click here for additional data file

Genes (296): CCND3, PTK2, TTK, GRK5, ROCK2, CNR1, PARP1, TGFB1, KCNA5, HTR1A, GABRG2, RORC, ABL1, TSPO, AR, CA4, CCNA2, PTPN6, PTGER3, CFD, AVPR1B, CCNB1, CASP3, HPGD, PLK2, PIK3CD, RPS6KA3, FKBP5, SYK, HRH4, SHBG, PDE7A, TBXAS1, CDK8, KDR, NAAA, PDE11A, SLC6A2, CYP51A1, BRAF, SCD, PDE4D, TNNI3K, MAP3K12, DYRK1B, MCHR1, CDK1, HSD11B1, NR1H2, MET, PTGER1, CCR9, MKNK1, CTSD, PIK3CA, NR1H3, GABRA3, NCSTN, SIRT2, CLK3, SRC, JAK2, DYRK3, RORA, PDE3B, LIMK1, PIK3CB, NOS2, MAPK10, SERPINA6, NR1I3, HSP90AA1, DYRK2, SCN9A, SLC6A5, CTSL, MDM2, MAOA, BCHE, PRKCQ, CA6, BRD4, CDK4, ACHE, UTS2R, PARP2, CDC25B, SRD5A1, ROS1, ABHD6, JAK3, DYRK1A, CA1, CSNK1A1, CRHR1, ADORA3, MAPK3, PTGES, VCP, HSD11B2, HCAR2, CYP19A1, SIRT1, DHCR7, PDE4B, JAK1, PDPK1, STS, PLK1, FLT4, MAPKAPK2, TRPC6, CYP2C19, PIM2, CCND1, EPHX1, HCRTR1, CES2, SQLE, CDC7, PTPRC, PDGFRA, PDE4A, PSEN1, ALOX15, TRPM8, EIF2AK3, GRK3, CA2, RPS6KB1, CA9, TAAR1, GRK2, MAP2K1, ALOX5, CCNC, PTPN1, CSNK2A2, CHRM2, CLK1, TEK, PFKFB3, MAOB, QPCT, PDE8B, AURKA, ALPL, PDE5A, CYP1A2, BACE2, DUT, PRKCG, GRM4, SREBF2, APH1B, NTRK1, G6PD, CDK9, P2RX7, CCNE2, APH1A, HTR6, PIM1, SLC5A2, PSENEN, OPRK1, ADORA2B, IRAK4, FLT3, HTR2C, DHFR, CD38, CA13, FDFT1, CCND2, CDK2, GABRB3, CDK5R1, PIK3CG, MTNR1A, GABRA5, ADORA1, PDE2A, HMGCR, POLA1, CLK4, TGFBR1, PIK3R1, GPBAR1, PRKCA, PDGFRB, CHEK1, CYP24A1, PDE10A, DRD1, CCNA1, PTGS1, KCNA3, MTOR, LRRK2, SMO, PPIA, HTR2A, LYN, CA5B, TK2, LYPLA2, ERBB2, HPGDS, SLC6A4, IGF1R, UGT2B7, GSK3A, ACKR3, OXTR, AURKB, CDK5, CASP7, CA12, PPARG, NOS1, TNFRSF1A, GABRA1, CYP17A1, PPARD, CCNE1, MGLL, MAPK14, CLK2, CHRM4, PPARA, PTGER2, PDE3A, TLR9, TNK2, PTK2B, SIGMAR1, PTAFR, CDC25A, TBK1, NR3C1, AKR1C1, BACE1, FBP1, NR3C2, RAF1, FLT1, ESR1, ESR2, MTNR1B, ADRA1D, CYP11B1, GPR119, NPY5R, ADORA2A, GABRA2, MAPK8, DRD4, KCNH2, FNTB, TLR7, PSEN2, SLC6A9, PDE9A, CCKBR, GRM1, RET, ALOX12, POLB, ABCB1, NPC1L1, CMA1, CBR1, MAPK9, MPO, TYK2, LIMK2, LYPLA1, VDR, DNMT3A, TTR, GLRA1, HRH3, FNTA, GCK, ATM, PRKDC, CDK3, CNR2, GSK3B, CA14, METAP2, PTGFR, CA7, SLC9A1, GRM5
Column: DataSheet3.xls-Angelica_sinensis_6-Unnamed_4
Caption: Click here for additional data file

Genes (436): CLK4, PDGFRA, PPIA, PDF, SQLE, MCL1, MAPK1, INSR, EP300, PDE5A, FCER2, EPHA5, GUSB, PTGES, HSD11B2, TTR, FGR, CSNK2A1, CD81, STS, AVPR2, ERN1, CA14, CDK5, BAD, ODC1, CYP51A1, LIPG, CHRNA7, COXFA4, LRRK2, MGMT, DRD4, MAPK10, PLA2G7, PTPN1, ECE1, LCK, COMT, MAPK9, MBD2, MMP3, MET, TAAR1, QPCTL, GABRG2, HSPA5, ADORA3, PDE10A, SRC, UGT2B7, NPBWR1, PPARG, AURKA, PLA2G1B, CCNE1, EIF4A1, CTSG, KCNA3, FABP1, FPGS, IL2, TBXAS1, CLK3, PRKCE, JUN, FLT3, GABBR1, CFTR, ALPL, CCNT1, CBR1, PIM2, GSK3B, MMP16, IGF1R, CAMK2B, BACE1, SELE, AR, ATP4B, PTK2, EPHA4, CXCR1, AKR1C2, PARP1, CCNB3, CMA1, SHBG, PTPRS, CA9, FPR1, F2, KLK2, NEK1, IMPDH2, CA6, CDC25C, MPI, GPR35, LGALS1, SGK1, GBA1, PGGT1B, BAZ2A, TYR, LDHB, NAE1, PLK1, FOLR2, ESR2, NUAK1, ALDH2, ESRRA, CYP1B1, JAK1, NR4A1, GCGR, ATP4A, ABCB1, MDM2, GRM4, DRD2, CA4, MGAM, PLAT, DUSP3, DHODH, TYRO3, PRKCA, ADAM17, CCNE2, KDM4E, TAS2R31, AKT1, PDE3A, PTPN2, ALK, HTR2C, NCOR1, PTGER1, PLAA, PLAU, PTPN11, FLT1, EZR, ABCG2, ESRRB, PDGFRB, ABL1, PIK3R1, FPR2, NCOR2, ESR1, SAE1, SERPINA6, BMP1, VDR, PIK3CA, FABP2, EPHX2, EPHB3, PRKCQ, PRF1, TUBB1, FDFT1, JAK2, GRK6, ERCC5, PDE7A, LGALS9, PIM3, HTT, PIK3C2B, CCNB1, CDK2, EPHA6, RPS6KA1, APEX1, AKR1B10, MTOR, SLC29A1, CYP2C19, AMY1A, FASN, PPP1CA, MAPT, NR3C1, HDAC7, UTS2R, MPG, FEN1, CDC7, CNR2, AKR1A1, IMPDH1, KLK1, HDAC2, FGFR1, YES1, PIK3C2A, CDC25B, CCND1, ALOX5AP, CYP11B1, PRSS1, GLO1, CYP17A1, CLK1, HDAC8, NR1H4, PIK3CD, CRHR1, CASP3, TOP1, CDK9, CNR1, AXL, ABCC1, CA7, CA13, SIRT1, GLRA1, BAZ2B, HSD17B3, HTR2A, NOS2, ACP1, MMP8, SLC5A1, AKR1B1, CCND3, NR1H2, CASP7, SLC2A1, ARG1, COQ8B, GPBAR1, TUBB3, MMP25, BCL2A1, RORA, ADORA1, BCHE, CCNA1, KCNMA1, CA3, HDAC3, OXTR, TYMS, CCNA2, SCN10A, PON1, ADAM10, GSK3A, MKNK1, PDE2A, ADORA2B, CCNB2, ALPG, SPHK2, SLC46A1, KDR, CDC25A, ALOX5, OPRM1, MIF, TYK2, HDAC10, NPC1L1, HDAC6, PYGL, G6PD, CHRM2, NR1H3, SLC6A4, FNTA, MAPKAPK2, WEE1, QPCT, PDE4D, PRKDC, PIK3CG, NEK6, MAP2K1, ADORA2A, PIM1, CHIA, NEK2, GART, HMGCR, GABRA2, ATIC, BDKRB2, DYRK2, GABRB2, EPHA2, CA1, DHFR, CSF1R, HRAS, SLC28A2, CDK5R1, UBA2, F3, PPARD, RPS6KB1, SLC19A1, DBF4, DAO, NAMPT, CYP19A1, HDAC9, EGLN1, SLC6A2, DYRK1B, DNM1, ROCK1, RORC, TGFBR1, MMP9, NR1I3, CA5A, MMP12, PDE4C, P2RX7, F10, SIGMAR1, NOX4, BTK, APP, SCD, OPRD1, CA12, PIK3CB, HSP90AB1, CCND2, TLR9, TXK, EGFR, CES2, AKR1C4, AURKB, PTGS2, CSK, MAOA, NTRK1, CDK4, CA2, PFKFB3, FKBP1A, ALOX15, PKN1, TERT, FYN, RET, LGALS3, SREBF2, BLK, MPO, PLG, MMP1, PDK1, LYN, TNKS, PTK6, CDK7, HSD17B1, AHR, TNF, CTSS, CYP11B2, HDAC4, HSD17B2, MYLK, LNPEP, HDAC1, EPHA3, HDAC11, TNKS2, MMP13, HDAC5, VCP, FOLR1, AVPR1A, CD38, PREP, MMP2, DAPK1, MAOB, CDK6, ADK, PTPN6, PTGS1, SPHK1, HSD11B1, CSNK1G1, EPHB2, MAPK8, XDH, ALOX15B, RAF1, SLC22A12, KIT, DHCR7, JAK3, CA5B, PTGER2, AKR1C1, EPHA1, ADAMTS5, SYK, SLC5A2, FLT4, ACHE, ANPEP, TOP2A, CLK2, PPARA, ICAM1, TTK, SLC5A4, PTPRF, ALOX12, POLB, BMX, HSP90AA1, PDE3B, MT-ND4, AKR1C3, RPS6KA2, CDK1, PRKCH, CHEK1, LGALS7, MMP7
Column: DataSheet3.xls-Corethrodendron_multijugum_22-Unnamed_4
Caption: Click here for additional data file

Genes (126): EPHX1, CCND1, DNMT3B, TNF, NFKB1, CYP17A1, TERT, SHBG, GSK3B, APP, SRD5A2, CTSK, AHR, MDM2, JUN, PPARA, CDK4, FUCA1, IL2, HDAC1, GNRHR, CASP7, SERPINE1, PGD, GBA2, FAAH, BRAF, ALDH2, STS, NR1I3, PGR, SRD5A1, NR1I2, NR4A1, IGF1R, ABCC2, XDH, OPRD1, NAMPT, HSP90AB1, FGFR1, CCND2, CDK1, IGFBP3, THRB, HPGDS, CSNK2A2, MPO, CASP3, CTSB, KCND3, KDM1A, SQLE, EPHB2, GSR, FASN, EGFR, ABCB1, ESR2, GBA1, MMP2, BCHE, ABCG2, MAP2K1, PON1, ALPL, ACE, THRA, BCL2, CNR2, ICAM1, ATM, CYP19A1, SGK1, INSR, ABCC4, SLC2A1, LCK, NCSTN, CYP1B1, ECE1, CCNE1, NR3C1, AKT1, BCL2L1, CTSD, ACHE, TGFB1, NR1H4, PPARG, PTPN11, IGFBP2, GAPDH, HSPA5, HSD17B3, DNMT3A, PTPRF, MAPK8, GSTA1, PTGS2, CYP3A4, MAPK1, CDK2, HSP90B1, ADAMTS5, CFTR, MAPK3, CTRC, HMGCR, HRAS, MTOR, CCNB1, NTRK1, GNB1, HSP90AA1, KIT, FABP4, CYP1A2, CCNA2, MMP9, NOS2, SLC9A1, PARP1, ESR1, NOS3, AR
Column: DataSheet10.xls-sheet1-Supplementary_Table_10_PPI_Network_centrality_analysis_and_evaluation
Caption: Click here for additional data file

Genes (24): HSP90AA1, MMP2, AR, MAPK3, PTGS2, HRAS, MTOR, MDM2, GAPDH, MAPK8, HPGDS, BCL2L1, PPARG, MAPK1, CCND1, EGFR, ESR1, NOS3, TNF, JUN, APP, CASP3, AKT1, MMP9
Column: DataSheet10.xls-DC-Supplementary_Table_10_PPI_Network_centrality_analysis_and_evaluation
Caption: Click here for additional data file

Genes (8): MAPK1, TNF, HSP90AA1, AKT1, GAPDH, ESR1, MAPK3, EGFR
Column: DataSheet10.xls-DC_BC_CC-Supplementary_Table_10_PPI_Network_centrality_analysis_and_evaluation
Caption: Click here for additional data file

Paper: PMC9403420 (part 2 of 2)
